Source: Rummagene, which extracts columns of genes from supplementary tables. Genes are given as human symbols even where the study used another organism, and not in the table's order.

Genes (1270): HARS1, RAB22A, FBXO21, ACADVL, SIGMAR1, AKIRIN1, SLC38A2, RAB18, COPA, CDS2, TBC1D8, CNOT7, MAGT1, PPP1CC, NME1, JAZF1, RNF10, TIMP1, CCNC, TM9SF4, CENPC, MANF, GYG1, KLK1, KAT5, HIF1A, ATXN7L3B, B4GALT4, IGFBP2, EIF3D, SLC25A32, MTMR2, LIPA, SELENOT, GTF3A, SCFD1, SPG21, BTBD1, AP1G1, EIF2B4, AMFR, TUBB2A, TMEM127, GNS, NAP1L4, CAND1, USP10, MBNL1, ETFB, ROMO1, CSDE1, GRSF1, CTBS, TXNDC11, VPS51, TM9SF2, AP5M1, SUMF1, EPAS1, PSD3, PDIA3, FLII, SPRTN, HID1, TEX261, CYRIB, ATP6V1C2, TAPBP, NONO, ANGEL1, TMEM115, LMAN2, PDIA6, PHB2, EIF4G2, CDC50A, SEC16A, IRAK1, HM13, RPL4, LSM1, TOR1AIP2, SLC25A39, PSMB7, TMED5, CDK16, EFCAB14, CLDN12, POLD2, COMMD2, DAG1, NIPA2, HEATR5B, ITPRID2, OPA1, NUCB2, TADA3, BUD23, EIF4B, MT-ND5, MT-CYB, GNL3, ACTR1A, TTC8, GOLT1B, SMIM15, MRPL35, GALNT2, ARF3, MT-ND6, ERGIC2, SERP1, PARM1, UBE3A, SNX9, AHCY, SDF2L1, EIF5AL1, CMPK1, HERPUD1, UMAD1, UFL1, RWDD4, NUP54, ZC3H14, SUMO3, FAM162A, MAPK14, MIF, TUBA1C, B4GALT1, PPP2R5D, GNG12, DSP, RANBP1, ZC3H13, BMS1, FAM3B, BTF3L4, FXYD2, GPHN, TIMM17A, RNF6, MAF1, WASL, FBXW5, ARFIP1, GLRX3, XBP1, SLC25A36, PGM3, SYNCRIP, MAPK1, LGALS8, BLOC1S2, DARS1, BNIP3L, RABGGTB, MGAT4A, TRIM2, PDPK1, SEC24D, TMEM183A, CEBPG, GCN1, SF3B2, COMT, PRRC2A, NSUN2, SLC37A4, TMEM167A, ATG3, URM1, RPL23A, SSR2, SSR1, ALAS1, YIPF5, SMIM19, UFM1, PRICKLE3, TFB2M, CRAT, CCDC85C, UBE2D4, PLOD3, MRPS5, ABHD2, PSMD13, PTBP1, ZNF664, SPINT1, CSNK2A1, NANS, SUPT5H, LSR, MXD3, DDHD2, ARHGEF12, EIF4H, PPRC1, SORT1, CHP1, STRAP, MAL2, RNPS1, TNFRSF21, IMPDH2, RFK, PSMD14, UGDH, EIF4A1, MTHFD1, RIOK3, FUCA2, EEF1D, PCNP, ERP29, UBE2I, TMEM184B, RNF216, PSMD10, TAF9, DDB1, CALR, DMKN, LRP10, EPB41L5, PLOD2, FBXL5, HACD2, LSM12, PCGF5, RMC1, BCL2L13, CLPX, ARHGDIA, CLSTN1, MPDU1, PERP, ACO2, CANX, SUGP2, AAGAB, TASOR2, MAK16, PSMD2, GDI2, SEPHS2, PYURF, SETD3, DDX39B, POM121C, JMJD1C, LARS1, UBA2, HNRNPH3, SGMS1, IFT20, SDF4, SFT2D2, IGBP1, SECISBP2L, MSMO1, MPI, MRPS15, TM7SF3, CDCP1, IPO13, MACO1, MFSD1, MT-CO2, UQCRC1, EXOC7, IMP3, HNRNPF, THOC7, EZR, SEC13, ARFIP2, ADI1, RANBP3, CCT7, CNOT8, VOPP1, BLMH, PAM, GLT8D1, ADGRG1, GPR108, TBC1D9, SDHA, SERINC1, ZNF770, FBXO32, CBR1, ILK, NEK9, ZNF146, CELA2B, ATP8B1, ERCC3, HNRNPA1, KRT18, RPS11, DUSP26, YLPM1, SRPK1, VPS4A, RDH11, NUDT15, RNF13, CLTA, ELAVL1, DPEP1, DCXR, VAT1, USP36, RPS15, PEX10, ADRM1, DIRAS3, TANK, FNDC3B, VAPB, RER1, DNAJC10, SLC35B1, HYI, NRBP1, ARL1, STUB1, GSN, POLDIP2, MTHFD2, CFL2, TXNL1, GLRX5, SLC30A5, CLPTM1, TPST2, BUB3, CDC42SE2, PDCD4, LTAP1, HNRNPR, NEU1, FAM3C, TOR1AIP1, FBXW11, SRP54, DCTPP1, CD2AP, EIF3G, CCDC32, RSL1D1, UBA5, MT-ND1, ENPP2, ELOA, SHTN1, PSMD6, MOB4, XPR1, COPS7A, USB1, ATIC, ARFGAP3, TMEM9B, PHC1, DIAPH1, UCHL3, ORMDL1, UQCC6, PDIA4, PLEKHF2, KRAS, MAGED1, VPS26C, SLC9D1, GANAB, OGDH, ARPP19, SAYSD1, PRPF40A, PPP1CA, PLP2, NDRG1, DCAF11, PSMD12, CSNK1A1, ABHD12, MT-CO3, FH, SERF2, PPP6R1, NFIC, SYVN1, C1QBP, SEC24C, CLN5, PGAM1, DPF2, VCF1, ATP6V1A, PRMT1, HNRNPK, OGT, CXXC5, MANSC1, GOLGB1, FOXJ3, NRBF2, TAF9B, HEXA, ACIN1, ATP6AP2, AFF1, RNF26, ENTPD3, PPP1R2, TMF1, AP2B1, MBTPS1, SEC31A, NDUFA13, TMX4, FBL, ABCD3, RAB11A, HGS, PITHD1, ROCK1, CNNM2, NET1, GATM, TPD52, BOLA3, CREBL2, ARCN1, EEF2, NUTF2, RAB6A, CELA2A, GOLPH3, TMEM109, VRK3, INTS10, MGAT1, HMGCR, CCDC86, OS9, DAP, WSB2, CERS4, TMEM97, TMEM214, USP14, P2RX4, SIPA1L3, RPL21, SRSF3, C5orf15, ACAD11, ALDH3A2, EXOSC10, EIF5A, CRKL, KATNBL1, MTCH2, PPA1, ZDHHC9, SSR3, NELFE, ATG13, SLC41A3, ATRN, DLGAP4, VPS25, PACSIN2, TMBIM4, ITFG1, TSPYL4, DEGS1, HPRT1, STAU1, MAP2, APMAP, SF1, NDFIP1, PRRC1, HDLBP, IFNGR1, PLLP, PDE4DIP, SGTA, SCCPDH, CD276, ACTN1, SPRYD3, PVR, SEC23B, EIF4EBP2, SLC25A1, TXNRD1, NELFCD, PIGT, ZNF24, LMBR1, MGST2, PAFAH1B1, PTPN3, CCT2, EIF3L, UBL3, ARIH2, PGCKA1, MKNK2, MRPS22, YTHDF3, GMPPA, DIDO1, NPC1, CHMP1A, WDR83OS, NSFL1C, KYAT3, SEC11A, DR1, TUBB4B, GCSH, RAB14, CLPTM1L, SLC61A1, TRAP1, NDUFA1, TIPRL, P4HB, UBB, NUDT9, UCHL1, CCDC25, TMX2, GHITM, FDFT1, SEC63, PLTP, HSF1, SCARB2, NRDC, NOAZFP, SLC25A24, CHLSN, AP3D1, IKZF5, SYS1, TUSC3, TMEM106B, TFG, TMEM70, SMS, NMD3, CHID1, TUBG1, WARS1, MTCH1, CBLL1, CYB5R1, HSPA13, EIF3E, GTPBP1, PKIB, RBM47, CEL, CRCP, EMG1, CALU, GOLM2, LNX1, ST13, C11orf24, AZIN1, PLA2G1B, ERG28, CTRL, SEC61A1, ABHD10, EPRS1, TMBIM1, LASP1, RTL8A, PARVA, BFAR, ATF6, ENSA, SUPT7L, HSPA5, SELENOF, CNPY3, GSPT1, EI24, NRAS, ARSA, TMED2, CYSTM1, G3BP2, GPAA1, TC2N, PSENEN, MBD6, USO1, BAG6, GRB2, TSPYL1, PDE12, PEDS1, CCNG1, TSPAN13, PIGA, ARFGEF2, KRT8, MORN2, ATP5F1E, AARS1, SLC38A10, ELF1, DPP8, AGA, ADSL, IAPP, TMED7, PHLDB2, TSPAN6, CAP1, PARP6, SAT2, GLOD4, RACK1, STARD7, CDK5RAP1, WLS, DHRS7, CIBAR1, GP2, NHSL3, CCDC7, FAM107B, BCOR, SPEN, GGCT, GDI1, GSTM4, TIMM9, TPMT, CYFIP1, P4HA2, NARS1, PCMT1, RPS27, SRM, EEF1E1, B3GALNT2, DPP7, CPSF6, SLC7A1, MAP4, CDC50B, FPGS, CAPRIN1, TM2D2, PDX1, MAP2K3, CCDC6, RPS8, AQR, GTF2H1, FKBP4, ACSBG1, CYB561, ERVK3-1, NT5DC1, RAB1B, UBE2K, H4C3, MVP, GTF3C1, RMND5B, PSMC2, CDC123, SF3A3, TMED10, FBXO7, RNF11, MTDH, VAMP8, TIFA, PLPPR2, JADE1, CD24, LTA4H, AOPEP, BTD, KIF1B, SMARCAD1, PLPBP, PRNP, CDK6, RAB11FIP1, OAT, GOLGA8B, ARG2, BSDC1, UBE2A, KARS1, SHMT2, BRD3OS, SMAD4, SLC20A2, ZNG1A, AP3M1, DYM, VPS37C, HP1BP3, MYO1D, C9orf78, ATP6V1B2, RBM3, IGF1R, RABEP1, CNOT4, APP, PSMD4, EPHX1, ITGA6, RNASEH2C, DPM1, ADD3, ARPC1A, RBMX, CYB5A, ERP44, FAM120A, HSPA4, MT-ND4, PLAAT3, UAP1, COPS8, PIGH, ECI2, LMF2, CAPN1, TNFSF10, TFRC, SF3A1, SYNGR2, ASCC2, ATP13A1, IDH2, AMY2B, PGD, ZDHHC4, SERPINI2, ALDH9A1, M6PR, CTBP1, CSRP1, UBAC2, XTBD1, CDK2AP2, SLC33A1, ARPC5L, FTH1, LONP2, TSEN34, SLC35B2, C15orf61, ACTR1B, REEP5, ACTR3, CASC3, RAB5B, TPD52L2, PIGM, ALG2, TP53INP1, CUL1, DRG1, ZNF639, EIF3C, CKAP4, PDP1, PTGR1, CHRAC1, IFNAR1, CALM2, CLIP1, GLUD1, RNF187, RPN2, CDH1, ARHGAP5, MAX, PGK1, CCT6A, DNASE1, GTPBP4, CHPF2, RLIM, NDEL1, TNS3, VCL, POLR1D, GABARAPL1, IARS1, SCYL1, LAMP2, ALG1, PDLIM5, CNIH1, HSP90B1, EMC3, PRELID1, SRP68, HNRNPAB, TP53INP2, CHTF8, C1D, ATP1A1, POFUT1, GMFB, PRSS2, RAB10, PSME3, WASF2, EIF2A, ABHD14B, UBE2F, TOMM5, FTL, IREB2, EIF3A, TMEM64, SMCHD1, AGBL5, ASPH, BCL6, ENOPH1, RSL24D1, ANKRD17, SNRNP27, SDHC, VDAC1, SERPINB6, NHERF1, ARRDC4, IMPA2, CUX1, MTREX, APPL2, NAPG, PRSS3, HEBP1, TBC1D15, EIF4EBP1, FLNB, CYB5B, BHLHE41, WDR45, SLC39A14, RRP12, PPIA, SRPRA, ADAR, SLC35F6, UQCR11, POLR3E, ARL2BP, ACTR2, RAP1B, ARF6, EMC7, IMP4, YWHAH, GOT2, FBXO9, CCPG1, BABAM1, PFKM, TNPO1, CLPS, EDEM3, GPBP1L1, RNF138, ATP6V1E1, SEC11C, SURF4, AMD1, TRIM27, SNX19, AK3, RAB4A, SC5D, TPM3, BTG2, PSMF1, MCFD2, EBP, TMX1, YKT6, KDELR2, SLC1A4, MESD, UBE2Z, RRBP1, NDUFV1, FNBP4, AUP1, RCN1, SMG7, RPN1, ME1, COG1, NDFIP2, CDC5L, ARRDC3, SZRD1, PSMC3, EIF4E2, ITSN2, SERBP1, GLO1, SLC35A4, CIZ1, PGAP4, HSP90AA1, PELO, FAM3A, DNAJA3, LRRC58, CORO1C, PRPS1, AKR7A2, AP1B1, ABHD13, IBTK, FOXO1, DNAJB11, CPB1, HYOU1, SRP14, TNFAIP1, DHX9, PUM3, FDX1, DERL1, PSMD1, SPCS3, TOB1, DNASE2, SCAMP2, EIF2AK1, MICU2, TMED9, MFSD6, INSIG1, F11R, PSMD3, TVP23B, PPM1B, DUSP12, MYO1C, MYDGF, PARP1, PCNX4, ATP6AP1, KDM5B, SRP72, POR, DDRGK1, TMEM25, NOMO1, LATS1, DAP3, RPS19BP1, BET1L, PSMC5, BRMS1, LEPROTL1, TMED6, PTK7, SH3BP4, ARL8B, PRKRA, HADHA, SMAP1, MRPL3, YIPF3, ANAPC5, NOMO2, TRPC4AP, UBAP1, PRDX4, HUWE1, TIMM23, TGOLN2, NR1D1, KDELR1, SLC39A8, YWHAQ, PLBD2, BNIP3, MRPL24, METTL9, YARS1, MLEC, CXADR, MT-CO1, INSIG2, IDH3A, HSD17B4, TSTD2, NUP98, HEXB, SYNJ2BP, MAPRE2, SCPEP1, YME1L1, GAA, TMEM14A, UBE2G1, SMIM12, POM121, TKT, ALG3, PTPMT1, COPG1, RAB5C, BCLAF1, LYPLA2, SUCO, PITRM1, ING3, ECE1, MAPK6, MAP7, CDK5RAP3, CYREN, SAR1B, ZDHHC6, SF3B4, COX6A1, FAM8A1, MMADHC, ZNF687, MBP, SERINC3, HEATR1, TMEM184C, GGA2, STAT3, FLOT2, NUCLEOLIN, PABPC4, ZC3H15, LRRC59, YIF1A, CCNK, CNTD1, OAZ2, EEIG1, SEPTIN2, DNAJB9, ITPR3, TMED3, CDC37, GDE1, PPL, DNAJC3, UBE2J1, PRKCSH, GNPAT, IK, PFN1, DTNA, ALKBH5, CPA1, SBDS, PDAP1, FOSB, PTPN1, SPPL2A, DPAGT1, LGMN, SLBP, RBM17, PHC3, MYH9, FKBP1A, HTATIP2, THEM6, WIPI2, DCTD, GORASP2, CFAP36, CHPF, SNX17, TMEM123, HMGXB3, ECHDC1, MRPS35, CMAS, PSMC1, TRAM1, HPN, ALCAM, CREB3, BECN1, UBQLN2, HNRNPH2, MPZL1, NDST1, PXN, DENR, KLHDC2, NCSTN, PTBP3, PRSS23, FAM174B, MBNL2, COQ8A, SEL1L, SLC25A22, ELOB, AMPD2, PAFAH1B2, MICU1, LTBR, PPM1G, NCLN, PSMC4, DAPK1, C6orf89, ICA1, PKP2, EXT2, PNRC2, PROSER1, ALG5, CTNNB1, UBAP2, ST7, PHB1, TLE1, BCL2L1, TCEAL8, CS, FURIN, HFE, ABRACL, CISD2, BLTP3B, TWF1, SIL1, LSM4, SLF2, MORF4L2, DEPP1, PAPOLA, ANXA7, IFNGR2, GPAT4, ARL5A, VPS4B, CTSA, PPP6C, H3-3B, SLC31A1, LAPTM4A, SPATA13, SPTLC1, NAA50, ELOVL5, SKP1, CHCHD3, C3orf52, ORC4, ZNF32, B3GAT3, GRHPR, POLR3H, CHMP2B, STX1A, ERGIC3, GMPPB, LMAN1, PIM3, MRPL13, VCP, MIA3, HOMER2, STT3B, COG3, C1GALT1C1, ILF2, SMARCB1, EIF4G1, NME7, ERLEC1, RGMB, RNF114, DDOST, VTI1B, HERC1, FDPS, SPPL2B, MYL6, ODC1, DIS3L2, HSPA1A, FUBP1, CDC42EP4, NSUN3, ADIPOR1, PIGC, SERPINB1, COBLL1, COX11, CLGN, NF2, SRPRB, POP7, LPCAT3, CPNE1, BLCAP, MAPRE1, HADHB, RAB2A, CUZD1, TOR3A, TUBB, CTRB1, UBL5, SCAMP1, USP9X, TCTN3, RNF40, OSTC, MRPL15, EIF3M, IPO5, TMEM106C, NPTX2, AIFM1, ARLN, SLC40A1, DDX1, CCT8, MAGEF1, WDR41, MYBBP1A, FKBP11, AVL9, COG8, GOSR2, SRSF4, NDUFA8, SND1, THUMPD3, RPLP1, TPP1
Column: 41467_2025_57286_MOESM4_ESM.xlsx-deg_enge-names

Genes (175): SLC7A8, SH3PXD2A, MDK, OAZ1, BASP1, COL1A1, ADH1B, RAP1B, MT-ATP6, TPM2, MYH9, LTBP2, RND3, ALKAL2, MGST1, PLAC9, GEM, VASN, MT-ND4, MGP, GPX3, IRS2, ASPH, S100A13, MT-CO3, EMILIN1, FXYD5, CDC42, EIF1, MT-ND3, HIGD1A, PDGFRA, MT-CO2, SULF1, C3, STX11, MMP2, TPM3, MT-ND5, CALM1, SDCBP, ANKRD12, IQGAP1, LAMA4, PIM3, B2M, NRP2, CYBRD1, C1S, CYP1B1, BIRC3, CCDC80, NFKBIA, LAPTM4A, MBNL1, HLA-DRB1, NFIX, RARRES2, NUPR1, DDR2, SELENOP, COL6A1, RPS19, PEBP1, ATP1B1, HLA-B, CTSL, C1R, GGT5, MT-ND4L, RASD1, MFGE8, CD55, PLA2G2A, MT-ND1, EDN3, CYB5A, HLA-DPA1, IGFBP6, SLC39A14, DCN, BDH2, SERPING1, PCOLCE, SERPINF1, MT-CO1, BEX3, REL, SOX4, ARHGDIB, CLEC2B, FHL1, SERF2, PRRX1, PRELP, LGALS3BP, CDH11, TCEAL9, SOD3, PDE4B, MT-ATP8, CDKN1C, MXRA8, PITX2, HLA-DRA, SERPINB1, MYL9, TAGLN, MT-ND2, SCARA5, ID3, OLFML3, ADD3, SLC19A2, HNRNPA1L3, HLA-E, RDH10, FHL2, GSN, BTG1, CHI3L2, KMT2E, EFEMP1, FBLN1, FGFR1, RARRES1, MT-CYB, S1PR3, RPS26, HERPUD1, COL6A2, CD74, MRPL20, CRYAB, RPS7, SARAF, S100A10, APOD, CIRBP, RBM39, APOE, SH3BGRL3, ARL4D, CFL1, FTL, SRGN, SDC2, LRP1, SYNE2, CLMP, IGFBP7, H2AJ, ERRFI1, PLPP3, ARPC2, RBP4, HLA-A, PLAGL1, AEBP1, KLF6, PABPC1, MFAP4, IGFBP5, GMDS, JMJD1C, TIMP2, GPRC5A, BACH1, COL1A2, FSTL1, BMP5, FMOD, GNB1, HLA-C, TNFAIP3
Column: 41467_2025_57286_MOESM4_ESM.xlsx-deg_voigt-names

Genes (79): NCAPH2, CRIM1, GLB1L3, COQ6, TRNT1, MRPS25, SART1, ZC3H14, YRDC, NTMT1, DIPK1B, FAAP20, SLC19A1, DSE, MEA1, FBXL2, SPTB, CABP7, CHEK2, MAP3K12, NME7, CHRNA7, CRBN, HEATR1, CASKIN1, KAT8, ACADVL, TMOD1, POLR3H, MOCS1, CALML4, SCAND3, COX20, ACAD8, DARS2, C1orf122, LEMD2, ASB6, CLOCK, MYNN, IQCK, FKBP15, MAN1B1, FBXL6, DDTL, MRAP, CD160, OSBPL10, PDE5A, BMP6, BAIAP3, PHC3, SMG6, CIITA, SNED1, ZNF654, EME2, HACD4, BRD7, LDLRAD2, PRKAR1B, RBM7, SEC62, NCAPG, THBS1, RUFY2, GLIS2, KMO, RSPH9, FGF14, FSIP1, MT-ATP6, NDRG4, CRYZ, ENDOG, LRRC34, MT-ND4, DCAF13, ZC3H18
Column: 41467_2025_57286_MOESM4_ESM.xlsx-Figure5_DEG_11778-11778_J1c_DEGs

Genes (5): DSE, COQ6, MOCS1, KMO, CLOCK
Column: 41467_2025_57286_MOESM4_ESM.xlsx-Figure5G_m_11778A_G-userId

Paper: PMC11885543
